Source: Rummagene, which extracts columns of genes from supplementary tables. Genes are given as human symbols even where the study used another organism, and not in the table's order.

Genes (21): AURKA, AURKB, BAG1, BCL2, BUB1, BUB1B, CDK1, CHEK1, ESR1, FOXA1, MAPT, MELK, MLPH, NAT1, NEK2, PBK, PGR, PLK1, PLK4, SCUBE2, TTK
Column: bcr3481-S1.xls-Sheet1-Table_S1_Genes_and_probe_sets_used_to_define_the_MKS_ERS_and_Luminal_estrogen-related_genes
Caption: The proliferation score was calculated as the average expression of **1**  Additional file 1: Table S1Genes and probe sets used to define the mitosis kinase score (MKS), estrogen-related score (ERS) and luminal estrogen-related genes  Click here for file

Paper: PMC3978752
